Paper: PMC4080319 (part 3 of 3)
Gene lists read by software from the paper's tables and supplementary files (Rummagene). Names were converted to human gene symbols, whatever the organism studied; row order is not kept.

Column: tp201438x4.xls-List_of_genetic_variants-Inherited_causal_variants_from_control_mothers_with_BAP
Caption: Click here for additional data file
Genes (310): ACACB ACTL7A ACTN4 ADAM15 ADGRA3 ADGRE2 AFAP1L1 AGAP4 AGO3 ALDH1B1 ALPP AMPD1 ANKRD11 AP2B1 AP4B1 APBB1 AREL1 ARL13B ATAD3B ATG2A ATG4D ATN1 ATP1A4 ATP5MF-PTCD1 AVPR2 BCAT1 BCL6 BPNT1 C9 CABIN1 CACNA1E CAD CAMSAP3 CAMTA2 CAPNS2 CCDC116 CCL3L1 CCL3L3 CCNL1 CD244 CDAN1 CDC45 CDC6 CDH23 CDHR1 CEL CEP162 CEP164 CEP250 CGNL1 CHD5 CHD6 CIRSR CLDN11 CNGB1 CNKSR2 COBL COL16A1 COL1A1 COL6A3 COL6A5 COLQ COMMD3 COMMD3-BMI1 CPOX CSDE1 CTDSP1 CTNND1 CTSD CTTNBP2 CUL7 CXADR CYP1A1 CYP2C18 CYP2C8 DDX39B DENND2B DGAT1 DGKH DHX29 DHX38 DIDO1 DLX4 DMWD DNAAF10 DRD5 EHMT1 EHMT2 EPHX1 ERBIN ERCC6 ESRRA EXOC3 EXOSC2 FA2H FAM120A FAM153A FANCM FARP2 FAT3 FBL FMN1 FOLH1 FOS FOXK1 FOXRED1 FREM1 GALNT5 GEMIN5 GET4 GFOD2 GGT7 GJB1 GMPPA GNA13 GPR179 GRB7 GRID2IP GTF2IRD2 GXYLT1 HECTD1 HECTD4 HERC1 HIPK1 HSD3B7 HTT IDI2 IFT140 IGDCC4 IL23R IL6R IPO8 ITGA3 ITGB1BP1 ITIH2 JAK3 KCNJ18 KCTD18 KIAA0586 KIF7 KLHL27 KLHL8 KRT76 KSR1 LMO7 LRP1B LRTOMT MACF1 MAGEA10 MAGEA3 MAGEA9 MAP3K6 MBNL1 MBP MECR MED19 MED23 MIDEAS MIEF1 MIP MOAP1 MOGS MTCL1 MUC5B MYCBP2 MYOM2 NBEAL1 NBPF11 NCOR1 NEFM NHERF4 NHS NINL NLE1 NMBR NOS1 NPEPPS NPHP4 NPHS1 NPR1 NSF OSBPL6 OTC PCK1 PDLIM5 PEG3 PFKM PGAP1 PIP5K1C PITPNM3 PKD1 PLD2 PLXNA2 POLR2A POLR3B POTEE POTEF PPWD1 PRDM1 PRDM2 PRMT2IP PRRT4 PSMD1 PTCD1 PTCH2 PTCHD3 PTMS PTPN13 PTPN4 PTPRM PTTG1IP PXDNL PYGM RAB11FIP2 RASA2 RASA4 RASA4B RB1 RBP3 REEP4 RETSAT RGP1 RGPD3 RGPD4 RHBDF2 RHOBTB2 RHPN1 RIMS4 RPL10 RPL10L RPUSD3 RSPH10B2 RUBCN RUBCNL SAMD4A SCN10A SEC14L1 SEC24D SELENBP1 SERPINB4 SERPINB8 SFXN1 SGO1 SGSM3 SH2D5 SIGLEC10 SIX6 SLC12A3 SLC35B1 SLF1 SLX4 SMARCC1 SMC2 SNAPC4 SNU13 SNUPN SPEN SSH3 SSX1 STK16 STK3 STX17 SYT7 TBC1D24 TBC1D3 TBC1D3F TBX20 TCN1 TECPR2 TENM2 TENM3 TESK1 TICRR TIGD5 TLE1 TLN2 TPTE TRMT1L TROAP TSHR TSPOAP1 TTBK2 TUBB8 TYW1 UNC80 UQCRC1 USP17L2 USP24 USP26 USP32 USP38 USP8 VDR VPS16 VSIR VWF WBP1 XK ZBTB10 ZC3H13 ZCCHC14 ZGRF1 ZNF121 ZNF142 ZNF454 ZNF556 ZNF610 ZNF85 ZNRF3 ZSCAN20

Column: tp201438x4.xls-List_of_genetic_variants-Inherited_causal_variants_from_control_mothers_without_BAP
Caption: Click here for additional data file
Genes (883): ABCA1 ABCA12 ABCB6 ABCB8 ABCC10 ABCC2 ABCC6 ABCG8 ACACA ACACB ACIN1 ACOT4 ACOX1 ACOX3 ACP2 ACSL1 ACTL8 ADAM15 ADCY7 ADGB ADGRE2 ADGRF3 ADGRG2 ADGRG6 ADH7 ADI1 ADORA3 ADPRS AGAP2 AGAP4 AGO3 AGT AKAP3 AKNA AKR1C2 ALOXE3 ALS2 AMBRA1 AMPD1 AMY1A AMY1B AMY1C ANAPC2 ANGPTL4 ANK3 ANKAR ANKFY1 ANKRD13A ANKRD24 ANLN AOX1 AP3M2 AP4S1 APAF1 APBB1 APOL6 AQP2 ARHGAP23 ARHGAP24 ARHGAP5 ARHGEF17 ARHGEF18 ARHGEF25 ARID3B ARK2N ARMCX2 ARNT2 ASPH ASRGL1 ASXL2 ATG2A ATG2B ATM ATN1 ATP13A2 ATP1A2 ATP1A4 ATP2B4 ATP2C2 ATP9B AVPR2 BAZ1A BAZ2B BBOX1 BCAS3 BCKDHA BCL2L14 BCL6 BIN2 BLK BMPR2 BMX BOD1 BOD1L1 BPNT1 BPTF BRAP BRCA1 BRD8 BRF2 BRSK2 BTBD8 BTN3A2 C1orf74 C2CD2 C2CD3 C2orf68 C9orf50 CABIN1 CABYR CACHD1 CACNA1C CACNA1I CACNA1S CACNA2D2 CAD CAMK2B CAMKK1 CAMTA2 CAPN11 CAPN5 CARNS1 CARS1 CATSPER1 CBFA2T2 CBS CC2D1A CCDC116 CCDC141 CCDC158 CCDC191 CCDC28B CCDC33 CCDC66 CCDC80 CCL3L1 CCL3L3 CCNL1 CCNT1 CCP110 CCSER2 CCT3 CCZ1 CD1A CD52 CDC14B CDC42BPA CDCA2 CDH23 CDHR1 CDKN2D CEL CENPK CENPL CENPO CEP170B CEP250 CEP70 CES3 CETN2 CFAP43 CFAP91 CGNL1 CHD3 CHD5 CHRNA3 CHRNB2 CIZ1 CLDN11 CLEC18C CLEC2B CLIC4 CLIP4 CLK1 CLPB CLTCL1 CMA1 CNKSR2 CNST COASY COBL COG1 COG8 COIL COL12A1 COL15A1 COL19A1 COL1A1 COL20A1 COL4A2 COL6A2 COL6A3 COL6A5 COQ8B CORO1C COXFA4L2 CPAP CPNE1 CPOX CPT2 CRACR2A CRIM1 CROCC CROT CRYGD CTC1 CTNND2 CTSZ CXCR1 CYP2B6 CYP2D6 DARS1 DCAF15 DCBLD1 DCHS1 DCTN3 DDHD2 DDX24 DDX28 DDX39B DDX47 DENND2B DEPDC5 DERL1 DGKH DHPS DHRS12 DHX29 DHX38 DHX58 DIAPH3 DIP2A DLG4 DLX4 DMPK DNAH2 DNAH7 DNAH9 DNASE2B DNHD1 DNMBP DNMT3A DOCK4 DOCK5 DOCK8 DPEP2 DRC11 DRD3 DRD5 DROSHA DSEL DSG1 DYNC2H1 DYNLRB2 DYNLT2B DYSF EFCAB6 EGFLAM EHBP1 EHBP1L1 EHHADH EHMT1 EIF4G3 ELOVL3 ELP3 EMILIN1 EML4 ENPP7 EP400 EPB41L1 EPB41L4A EPHA1 EPHA2 EPHA4 ERMN ESRRA ESYT1 ETS1 ETV7 EXO1 EXOSC2 F13A1 FA2H FAAP20 FAM111A FAM193B FAM216A FAM219B FAM86B2 FANCG FANCM FARP2 FBLN2 FBLN5 FBP1 FBXO17 FBXO4 FCN2 FCN3 FECH FER1L6 FGD6 FGG FHIP1B FICD FLII FLNB FMN1 FN1 FNDC3A FOLH1 FOS FOXC1 FOXJ3 FRAS1 FRK FSTL4 FXR2 FXYD5 GAD1 GALNT5 GANAB GANC GBP5 GC GEMIN2 GET4 GINS4 GJB1 GLDC GLG1 GMIP GMPPA GNA13 GNE GNPTAB GON4L GORASP1 GPR135 GPRC5A GRB7 GRHL1 GRK6 GRPEL2 GSTK1 GXYLT1 GYS2 HACE1 HACL2 HAO1 HAS1 HBP1 HDLBP HEATR1 HEATR5A HEBP2 HECTD1 HECTD4 HELZ HELZ2 HERC1 HERC2 HEXD HIPK1 HIPK3 HIVEP2 HMCN1 HOMER3 HOOK2 HSD3B7 HSPA4L HTT IER3IP1 IGDCC4 IGSF1 IGSF10 IGSF3 IL21R IL23R IL6R IMPDH2 INPPL1 IQGAP3 IQUB IRGC IRX5 ISOC2 ITGA4 ITIH1 ITIH2 IVL JAK3 JMJD1C JPT1 KAT6B KCNJ18 KCNQ4 KCNRG KCTD18 KCTD21 KDM5B KDR KHK KIAA0586 KIF13A KIF13B KIF17 KIF1B KIF26B KIF2C KIF7 KIR2DL3 KLB KLHDC2 KLHDC4 KLHL1 KLHL17 KLHL27 KLHL8 KLKB1 KRT1 KRT75 KRT76 LAMB1 LAMB2 LAMP2 LAPTM5 LCN2 LGR4 LIFR LIMK2 LMAN2L LNPEP LOXHD1 LPA LRCH3 LRP1 LRP1B LRP2 LRP5 LRP6 LSM14A LYST MAGEA10 MAN2A2 MAOB MAP2 MAP3K4 MAP4K1 MAP4K5 MAP7 MAPK7 MARVELD2 MATN2 MCAT MCCC2 MCM5 MCPH1 MED23 MEGF10 MERTK MFAP3L MGAM MICB MIP MIS18A MOCOS MRC1 MRPL3 MRPL44 MRPL57 MRPS18C MSH6 MSL2 MST1R MTARC1 MTARC2 MTHFD1L MTMR11 MTMR8 MUC5B MUS81 MVB12A MVD MX2 MYBPC2 MYH2 MYL1 MYLK3 MYO15A MYO18A MYO18B MYO1A MYO1C MYO3A MYO7A N4BP2 NACAD NASP NBEAL1 NBPF11 NCKIPSD NCOA4 NCOA7 NCOR1 NECAB2 NELL2 NFASC NFKBIZ NFRKB NFS1 NHS NINL NISCH NLE1 NLRC4 NLRP7 NNAT NOS1 NOTCH4 NPEPPS NPHS1 NPR1 NPR3 NR2C2 NRIP1 NRP1 NSF NTRK2 NUDCD3 NUDT22 NUP210 NUTM2A OGFOD1 OPLAH OSBPL1A OTOF OTOG OXCT2 P4HTM PADI1 PADI4 PAN3 PAPOLB PAQR7 PARPBP PCCB PCDHA4 PCK2 PCM1 PCSK5 PDCD6IP PDCL3 PDE4A PDLIM5 PDPR PDSS2 PDZD9 PDZRN4 PER2 PES1 PET100 PFKM PFKP PGAM5 PGAP1 PHACTR3 PIAS4 PIGO PIKFYVE PIMREG PITPNM3 PIWIL3 PKD1 PKNOX1 PKP2 PKP4 PLA2R1 PLBD1 PLCH2 PLD1 PLEC PLEKHA4 PLEKHA5 PLEKHH3 PLIN4 PLOD2 PLXNA2 PLXNB1 PNPLA8 POLG POLI POLR3B POM121C POTEE POTEF PPIC PPIF PPIP5K1 PPL PPP6R2 PRDM14 PRKCQ PRKD3 PRRC1 PRSS1 PRSS21 PRSS3 PSAP PSKH2 PSMB8 PSMG1 PTGES2 PTH PTPN13 PTPN22 PTPN3 PTPRK PTPRM PTPRN PTPRR PTPRZ1 PTTG2 PYGB PYGL PZP RAB11FIP2 RAB26 RAD54L RAET1G RAG1 RALGAPA2 RALGPS2 RANBP2 RAPGEF3 RASA4 RASA4B RASSF1 RASSF6 RAX2 RB1 RBBP8 RBM14 RBM19 RBM28 RBP3 RBP5 RECQL5 REEP4 RET RETSAT REV3L RFT1 RGPD3 RGPD4 RGPD5 RGPD8 RHO RILP RIOX2 RNASE3 RNF111 RNF213 ROBO3 ROBO4 ROR1 RPF1 RSPH10B2 RUBCN RUBCNL RXRA RYR3 S100A3 S1PR3 SAA2 SACS SCARF2 SCLY SCNN1A SCNN1B SCRN2 SCTR SCUBE3 SDK2 SEC14L1 SEC24C SEL1L SELP SEPTIN9 SERPINE2 SETD5 SGCZ SGO1 SHTN1 SIM1 SIPA1 SIPA1L1 SIX6 SLC25A31 SLC26A2 SLC26A6 SLC30A9 SLC35B1 SLC38A12 SLC7A8 SLC8A3 SLC9B2 SLIT2 SLITRK3 SMAD7 SMC1B SNAP23 SNF8 SNRNP200 SNX9 SORBS2 SORBS3 SPAG8 SPATA4 SPECC1 SPEF2 SPG11 SPG7 SPOCK3 SPPL3 SPTB SRP54 SRXN1 STAB2 STAG3 STK32B STRIP2 STX17 STX1A STXBP2 STYXL1 SUGT1 SULT1C2 SUN2 SUSD1 SYDE2 SYNGAP1 SYNJ2 SYT11 SYT7 TASOR2 TBC1D3 TBC1D3F TBC1D5 TBX20 TCHH TCOF1 TCP11L2 TCTA TCTN2 TEDC2 TENM2 TEX14 THNSL2 TICRR TIMCC TLCD3A TLE1 TLE2 TLL1 TLN1 TLR1 TLR4 TM7SF3 TMC5 TMEM131 TMEM253 TMPRSS6 TNFRSF21 TNNC1 TNRC6A TNS1 TNS3 TNXB TOM1L2 TOP6BL TP53BP2 TPST1 TPTE TRAK1 TRAPPC10 TRAPPC12 TRERF1 TRIB2 TRIM73 TRIM74 TRIP10 TRMT44 TRNT1 TROAP TRPM1 TRPS1 TSHR TSHZ2 TSNAXIP1 TTC21B TTC28 TTC8 TTK TUBA8 TUBB8 UBA6 UBAP2L UBE3D UBR4 UCP3 UGT1A1 UGT1A10 UGT1A4 UNC79 URB1 URGCP UROC1 USP17L2 USP25 USP26 USP32 USP38 USP40 USP43 USP5 USP8 VDR VNN2 VPS13B VWA7 VWF WASHC2C WDR41 WDR87 WIPI1 WIPI2 WRN WWP1 XAB2 XAF1 XIRP1 XYLT1 YIF1A YY1AP1 ZBTB10 ZBTB8A ZC3HAV1L ZDHHC14 ZFHX4 ZFP14 ZFYVE19 ZNF106 ZNF121 ZNF135 ZNF142 ZNF254 ZNF277 ZNF300 ZNF322 ZNF33B ZNF382 ZNF415 ZNF418 ZNF439 ZNF454 ZNF471 ZNF491 ZNF546 ZNF557 ZNF611 ZNF684 ZNF699 ZNF701 ZNF708 ZNF77 ZNF83 ZNF93 ZNG1A ZP4 ZSCAN12 ZXDC ZZEF1

Column: tp201438x4.xls-List_of_genetic_variants-Inherited_causal_variants_from_control_fathers_with_BAP
Caption: Click here for additional data file
Genes (548): AAR2 ABCA1 ABCB4 ACACB ACAD10 ACAD11 ACADVL ACIN1 ACOX3 ACP3 ACSL1 ADAM12 ADH1B ADIPOQ ADSL AGAP2 AGAP4 AGER AGO3 AGTR1 AK2 AKAP3 AKNA AKR1A1 ALB ALDH9A1 ALG10 AMACR AMBRA1 ANAPC5 ANKHD1 ANKHD1-EIF4EBP3 ANKIB1 ANO5 APBB1 APC2 APOBEC3F ARHGAP35 ARHGEF16 ARID1B ARID5A ASB17 ASPM ATF4 ATP2C2 ATRN AURKB AVPR2 BAZ2B BCKDHB BCL6 BCS1L BIRC6 BOD1 BRINP2 BTNL8 C18orf54 C21orf58 C7 CABIN1 CABP5 CACNA1I CACNA1S CACNB3 CAMTA2 CAPN5 CAPNS2 CBS CBX6 CCNL1 CD300LB CD79A CDAN1 CDHR1 CEL CELSR3 CENPL CENPT CETN2 CFTR CHD1L CHD3 CHML CHRNB2 CLDN11 CLSTN1 CLTCL1 CMKLR2 CNGB1 CNKSR2 CNKSR3 CNTNAP3 COBL COG1 COIL COL4A3 CORIN CPD CPOX CPSF3 CPT2 CRACD CRACR2A CROCC CSPG4 CTNND2 CTSB CUTA CXCR4 CYP2D6 CYP4F3 DAB2 DCAF15 DDX20 DDX24 DDX39B DDX55 DENND11 DGAT1 DGLUCY DHCR7 DHFR2 DHX16 DHX29 DHX34 DHX38 DHX57 DIS3L DLGAP2 DMP1 DMRTA1 DMXL1 DNAAF10 DNAH14 DNAH2 DNAH3 DNMT3A DOC2A DOK2 DOK6 DPF3 DPYD DRD5 DSC3 DTD1 DYNC2H1 DZIP3 EDAR EEF1A2 EFCC1 EHMT2 EIF4G3 ELK1 ELP4 EML2 EP300 EPB41L4A EPG5 EPRS1 EPS8L2 ERAP1 ERBB2 ERCC4 ESRRA ETV4 EXOC1 EYA2 F3 FAM13B FAM153A FANCG FANCM FBLN2 FCN1 FHIP1B FHL3 FKBP15 FLNB FLOT2 FLYWCH1 FMNL2 FNBP1 FOLH1 FOS FOXRED2 FREM1 FTO FXR2 FZD6 GALT GANC GAREM2 GAS2L1 GGA3 GJB1 GJB6 GMPPA GOLGA3 GPANK1 GPC5 GPSM3 GRK7 GTF2IRD2 GXYLT1 HBP1 HCLS1 HCN3 HDLBP HECTD4 HERC2 HMGXB3 HSH2D HTT IGF2R IGFBP1 IGSF21 IGSF3 IL36R IL6R INHBA INPPL1 INTS1 IPO8 ISOC2 ITGAE JAG2 JAK3 JMJD1C JMY KARS1 KCNJ18 KCNQ4 KCTD18 KDM5B KIDINS220 KIF13B KIF21A KIF7 KIR2DL4 KLF5 KLHL14 KLHL17 KLHL42 KLHL8 KLK4 KLKB1 KRT2 KRT71 L2HGDH LAMA1 LAMB2 LAMB4 LBR LIPC LMOD1 LMTK3 LOXHD1 LRP1 LRP1B LRP2 LRP5 LRRFIP1 LRTOMT LUM MACF1 MAD1L1 MAN2B1 MAOB MAP1A MAP2 MARCHF8 MBNL1 MCRIP2 MED23 MEGF8 MELTF MFAP2 MFAP3L MICAL2 MIOS MMACHC MME MMP8 MOAP1 MRPL20 MRPS35 MTIF2 MTMR4 MUC5B MVD MYBL2 MYBPC2 MYBPC3 MYCBP2 MYH7B MYH8 MYH9 MYLK3 MYO1A MYO1C MYO7B MYOCD MYOF MYOM2 NAT1 NAT8 NBAS NBPF11 NCKAP1L NCOA2 NCOA4 NCOA6 NCOR1 NDOR1 NDST1 NEIL2 NFASC NFS1 NHS NINL NKTR NLRP7 NNAT NOS1 NOTCH1 NOTCH4 NOXA1 NPAS2 NPEPPS NPHP4 NPR1 NR4A1 NRBF2 NSF NTAQ1 NUDT22 NUP160 NUP188 NUP58 NXPH3 OCLN OPA1 OSBPL1A OTOG OTUD3 OXCT2 PACRGL PAM PARS2 PBLD PCDHB2 PCDHB4 PCK2 PCSK7 PDPR PER2 PET100 PHACTR1 PHC3 PHLDB3 PKP2 PLAGL1 PLCB4 PLEKHA5 PLEKHA6 PLIN4 PLXNA2 PMM2 PNMT POLR3B POM121C POTEE POTEF POU2F1 PPP6R2 PREPL PRF1 PRMT7 PRRT4 PRSS1 PRSS3 PSD PTBP1 PTCH2 PTCHD3 PTPRM PYGB QSOX2 RASA2 RASEF RBFOX2 RBM14 RBM19 REEP4 REG3A RGPD3 RGPD4 RGPD5 RGPD8 RHBDF2 RHNO1 RIMS4 RIOX2 RLF RNASE2 RNASEL RNF169 RNF213 RNF7 ROBO4 ROR1 RPAP1 RPF1 RPL3L RSPH10B2 SCAMP2 SCN10A SCNN1B SCUBE2 SDK2 SEMA6D SFI1 SFSWAP SGSM3 SH2D5 SHBG SHROOM3 SIRT4 SIX6 SLA2 SLC10A2 SLC15A1 SLC26A2 SLC33A1 SLC3A1 SLC7A2 SLC8A3 SLF1 SMG7 SNRNP200 SNX17 SNX4 SORL1 SPATA31D1 SPATS2 SPDEF SPECC1 SPPL3 SPTA1 SPTAN1 SPTBN4 SRCAP SRFBP1 SRPK2 SRSF11 SSH3 STAM2 STIL STIP1 SVOPL SYNGAP1 SYT11 SYT16 TARS1 TASOR2 TBC1D21 TBC1D3 TBC1D3F TBC1D4 TBCCD1 TBX20 TDO2 TDRD6 TEK TESK1 TEX35 TFR2 TFRC THSD7A TICRR TJP3 TLN1 TLR4 TMEM259 TNFAIP1 TNFAIP3 TNFRSF21 TNRC6A TNXB TOE1 TPTE TRAK1 TRAP1 TRIM2 TRIO TRO TROAP TRRAP TSHR TSTD2 TTBK2 TTLL6 TUBB8 UAP1 UBA7 UBN1 UBR4 UEVLD UIMC1 UNC79 URB1 UROC1 USP17L2 USP32 USP38 USP8 USPL1 UVSSA VPS16 VSIG4 VWF WDFY1 WDR6 WDR87 XAB2 XDH XRCC2 XRN2 ZFYVE9 ZNF142 ZNF23 ZNF281 ZNF318 ZNF354C ZNF41 ZNF415 ZNF417 ZNF429 ZNF433 ZNF493 ZNF506 ZNF532 ZNF546 ZNF586 ZNF611 ZNF665 ZNF93 ZSCAN32

Column: tp201438x4.xls-List_of_genetic_variants-Inherited_causal_variants_from_control_fathers_without_BAP
Caption: Click here for additional data file
Genes (567): ABCA1 ABCA4 ABCB5 ABCG8 ACADS ACADVL ACKR1 ACO1 ACSF2 ACSM5 ACTN4 ADGRB3 ADGRF3 ADGRL2 ADH4 AEN AGA AGAP2 AGAP4 AGO3 AKAP3 AKAP9 AKNA AKR1C1 ALDOB ALPP AMBRA1 ANGPT2 ANK3 ANKRD6 ANXA10 ANXA11 ANXA13 AOPEP ARHGAP23 ARHGAP5 ARMC1 ATAT1 ATG2A ATG4D ATL2 ATM ATP10D ATP1A2 ATP1A3 ATP2C2 ATP5MF-PTCD1 ATP6V1B1 ATP8B3 ATR ATXN7 AXIN2 BCAM BCAN BCAT1 BCL6 BCL9L BCS1L BIRC6 BKGD BOD1 BRF2 BTLA C18orf32 C2CD5 C5 CACNA1I CACNA1S CAMP CAMTA2 CAPN5 CARD6 CARMIL1 CARNS1 CASP4 CBLB CCDC174 CCDC66 CCNDBP1 CCPG1 CD34 CD5 CD9 CDCA2 CDH23 CDHR1 CDK4 CEL CENPC CEP19 CEP290 CES3 CGAS CGNL1 CHD6 CHRM5 CHTF18 CIP2A CLCN2 CLDN11 CLIC5 CLTCL1 CNGA3 CNGB1 CNST CNTN4 COBL COG1 COG4 COG6 COL12A1 COL6A5 COL7A1 COL9A3 COQ4 CPOX CPT2 CR2 CRIM1 CROCC CSF3R CSPG4 CTDSP1 CTNND2 CTSD CUL7 CYP4F2 CYP51A1 DDX10 DDX24 DDX39B DENND2B DEPDC7 DGAT1 DGKD DGKH DHX29 DHX35 DIAPH3 DMP1 DNAAF10 DNAH3 DNAH9 DNAJC21 DPPA2 DRD5 DROSHA DXO DYNLT2B EEF1A2 EFCAB6 EHMT1 EHMT2 EIF2S1 ENO3 ENOSF1 ENPP1 EP400 EPB41L4A EPCAM EPHA7 EPS15L1 ERMAP ESRRA ETFBKMT EXOC6 EXOSC8 EYA2 FAM117B FAM153A FAM161A FAM184B FAM194C FAM219B FAM241A FAM86B2 FANCM FAT3 FBLN2 FBLN5 FBXO40 FBXW10 FER1L6 FGF10 FILIP1 FLNB FLOT2 FOLH1 FOXC1 FRYL FUCA1 FXR2 FZD3 GBP5 GCNT3 GET4 GGT1 GIMAP6 GIMAP8 GJB2 GNL3 GORASP1 GPR17 GRK5 GSS GSTA3 GTF2IRD2 GXYLT1 HBD HBP1 HDC HECTD4 HERC1 HIPK2 HIVEP3 HKDC1 HMCES HOOK2 HPS5 HSD3B7 HSPA2 IFT140 IGSF10 INPPL1 INSR INSRR IQSEC1 ISG20 ITGA10 ITGA4 ITGB1 ITGB4 ITGB6 JAK3 JHY JMY KALRN KCNJ18 KCNMA1 KIF16B KIF17 KIRREL3 KLHL17 KLHL25 KLHL42 KLHL8 KLK10 KLK2 KRT15 KRT16 KRT4 KRT71 KRT72 KRT73 L3MBTL3 LAMB2 LARP4B LEPR LETMD1 LILRA3 LIPE LMOD1 LNPEP LOXL2 LOXL4 LPIN1 LPO LRBA LRP1B LRP4 LRP6 LRRCC1 LYST MACF1 MAP1A MAP2 MAP7 MATN2 MBD1 MCCC2 MCM9 MDC1 MDGA2 MED23 MEGF8 MEI1 MERTK MIDEAS MIEF1 MINDY1 MMP1 MMP10 MMRN1 MROH2B MRPL10 MRPL20 MRPL21 MRPL32 MRPL35 MRPS15 MRPS7 MST1R MTHFD1 MTHFD2 MTMR4 MUC5B MUSK MYBL2 MYCBP2 MYH7 MYH8 MYLK3 MYO18A MYO1C MYO7A MYO9B MYOM2 NAB2 NAV3 NBEA NBPF11 NBR1 NCAPD3 NCOA4 NDFIP2 NDUFV3 NFRKB NFS1 NID1 NLRP3 NLRP7 NLRX1 NOL8 NOS1 NOTCH2 NOTCH4 NPEPPS NPR1 NRIP1 NSF NTRK3 NUDT22 NUMA1 NUP188 NUP210 NUTM2A ORC1 OXCT2 OXR1 PACC1 PACRGL PARP16 PCDH9 PCDHB2 PCDHB4 PCSK9 PDCD11 PDE8A PDIA4 PDILT PDZD2 PEAK1 PER2 PGAP1 PHLDA3 PIK3R3 PKLR PKP2 PLA2G4C PLA2G4D PLB1 PLEKHA5 PLEKHB2 PLEKHG4 PLEKHG4B PLIN4 PLPP1 POLE2 POLQ POLR2A POLR3B POM121C POTEE POTEF PPP1R3A PPP3R2 PPP6R2 PRAM1 PRDM5 PRKAG3 PRR5L PRRC2A PRRC2B PRSS1 PRTFDC1 PTCD1 PTCH2 PTCHD3 PTPN4 PTTG1IP PYGB PYGL QSER1 RAB3GAP2 RAD52 RAET1G RANBP17 RANBP2 RASA4 RASA4B RASEF RBFOX2 RBM14 RBM19 RBM23 RCBTB1 RECK REEP4 RELN RGPD3 RGPD4 RIPK3 ROR1 RPL17-C18orf32 RPL3L RPUSD3 RSPH10B2 RTKN2 RTTN RYR3 SAPCD1 SAXO4 SCN5A SCNN1A SDE2 SEC14L1 SEC16B SEC24A SEC24C SEMA4F SEMA6A SEPTIN9 SERPINA1 SERPINB2 SETD5 SFT2D2 SFTPD SH2D5 SIRT4 SLC10A2 SLC19A1 SLC26A6 SLC27A6 SLC38A2 SLC43A1 SLC44A2 SLC6A12 SLC7A2 SLF1 SLF2 SMAD7 SNCAIP SPATA31D1 SPATS2L SPDL1 SPMAP2 SRBD1 STARD13 STC2 STIP1 STX2 SULT1A1 SULT1C2 SULT2A1 SUOX SURF1 SYNRG SYT7 TAF13 TAF9 TBC1D3 TBC1D3F TBX20 TBX3 TC2N TCERG1L TDRD3 TENM2 TENM3 TESK1 TESPA1 TICRR TIMELESS TLE5 TLN1 TLR4 TMEM108 TMEM131L TMEM170A TNFAIP1 TNFRSF21 TNNI3K TNXB TOE1 TOMM34 TONSL TOP1MT TOPAZ1 TOR1AIP2 TPTE TRIM73 TRIM74 TROAP TSC2 TSPOAP1 TTC14 TTC21B TTC33 TTC7A TTLL5 TUBB8 UBA7 UBE3B ULBP1 UNC13B UNC5C UPF3B USF3 USP17L2 USP32 USP49 USP50 USP8 VDR VPS16 VPS41 VSIG4 VWF WASHC2A WIPI2 XAB2 XDH XIRP1 YJU2 ZBTB10 ZFYVE19 ZNF23 ZNF234 ZNF235 ZNF354C ZNF429 ZNF44 ZNF454 ZNF493 ZNF534 ZNF536 ZNF557 ZNF611 ZNF676 ZNF681 ZNF687 ZNF732 ZNF777 ZNF8 ZNF821 ZNF83 ZYG11A

Column: tp201438x4.xls-List_of_genetic_variants-De_novo_variants
Caption: Click here for additional data file
Genes (10): EIF3G EPAS1 GTF3C2 KSR2 MLLT10 NPC1 RUBCN SCN2A SRSF7 XRN2
